Paper: PMC6856718
Source: Rummagene, which extracts columns of genes from supplementary tables. Genes are given as human symbols even where the study used another organism, and not in the table's order.

Column: mmc2.xlsx-SupplTable1-Supplemental_Table_1_List_of_genes_in_the_immune_Sex_Expression_Signature_iSEXS
Caption: and |effect size| ≥0.4 between females and males, referred to as iSEXS (Figure 2A; **Table S1**)  Table S1. iSEXS Gene List, Chromosomal Location, and Effect Sizes, Related to Figure 2
Genes (138): ABCA13, AGMAT, AGO4, ALDH2, ALPL, AMMECR1, ANKRD55, AP3M2, ARHGAP15, ARID5B, ASB13, ASCL2, BAGE5, BBX, BMERB1, BPI, CA5B, CD27, CD40LG, CD96, CD99, CDC14A, CEACAM6, CEACAM8, CEP41, CERS4, CHP1, CTSG, CYBB, DACT1, DDX3X, DDX3Y, DEFA1, DEFA1B, DEFA3, DEFA4, DPP4, EDAR, EFHC2, EIF1AX, EIF1AY, ELANE, ERCC6L, FAAH, FAM171A1, FGF9, FIS1, FOXP1, FUNDC1, FXYD6, GALNT3, GARRE1, GPA33, HELB, HSD17B7, HSPB1, IAH1, IL23R, KDM5D, KIAA0408, LGALS1, LMOD3, LTB, LY9, MAL, MAML2, MAN1C1, MARCHF3, MED13, MORC4, MPO, MSL1, MTCL1, MYLIP, MYO3B, NAA10, NKRF, NLRP2, NMT2, NT5E, NUDT3, NUP62CL, OAZ1, PAG1, PALLD, PCOLCE2, PER3, PGAP1, PHLDB2, PIK3IP1, PIM2, PLEKHB1, PPM1H, PSMB7, RAB3IP, RALGPS2, RGCC, RGPD2, RNF169, RNF215, ROGDI, RPAP2, RPS4X, RPS4Y1, RTKN2, SATB1, SCPEP1, SHROOM4, SMC1A, SOCS2, STAB1, STK32B, SYAP1, TESC, TGM3, TMEM45B, TMEM63A, TMSB4Y, TNFAIP2, TUBGCP3, TUFT1, UBA1, USP9X, USP9Y, UTY, VENTX, ZBED1, ZBTB20, ZC3H11B, ZC4H2, ZFX, ZFY, ZNF292, ZNF527, ZNF669, ZNF827, ZRANB1, ZRSR2
